Paper: PMC8452392
Source: Rummagene, which extracts columns of genes from supplementary tables. Genes are given as human symbols even where the study used another organism, and not in the table's order.

Column: ECAM2021-7262208.nxml--Key_targets
Caption: better binding ability [34]. Through docking simulations, 16 pairs of docking results were yielded (**Table 2**)  Molecular docking results of nine key genes with their corresponding compounds in LDPJUNMAPK1AKT1VEGFAMMP9TNFMAPK8TP53EGF
Genes (9): AKT1, EGF, JUN, MAPK1, MAPK8, MMP9, TNF, TP53, VEGFA
